Paper: PMC11082206 (part 1 of 2)
Source: Rummagene, which extracts columns of genes from supplementary tables. Genes are given as human symbols even where the study used another organism, and not in the table's order.

Column: 41467_2024_48053_MOESM5_ESM.xlsx-G275-275R_EagleC-gene
Genes (27): ATP23, CYP27B1, CDK4, XAF1, THBS1, FAS, CD68, TSPAN31, PTEN, SQSTM1, HMGA2, ADAM9, ADAMTS5, TTK, AGAP2, USP15, EFNB3, SOX2, LRIG3, ATP1B2, BUB1B, WIF1, TNFSF13, KDM6B, EIF5A, SKP2, TP53

Column: 41467_2024_48053_MOESM5_ESM.xlsx-G275-275R_EagleC-gene_1
Genes (33): KRIT1, WIF1, BUB1B, SRRT, AGAP2, ERVW-1, TSPAN31, HLA-G, TRIP6, EPO, ATP23, SOX2, TAC1, SLC12A9, LRIG3, HMGA2, ABCB1, HGF, DLD, CYP27B1, PIK3CG, CDK6, THBS1, USP15, CALCR, TFPI2, SERPINE1, NAMPT, CDK4, CD36, CEBPD, SQSTM1, SEMA3C

Column: 41467_2024_48053_MOESM5_ESM.xlsx-G402-402R_EagleC-gene
Genes (39): IFNB1, CD109, GOPC, SGK1, FOXO3, IFNA2, PRKN, GJA1, FABP7, IFNA13, CNR1, NR2E1, FHL5, PLG, MARCKS, CDKN2A, NT5E, CDKN2B, ESR1, ENPP1, TBPL1, TTK, SHPRH, ADAM9, SOD2, ME1, TRMT11, WTAP, PIK3CD, MPC1, IFNA1, SLC22A3, TNFAIP3, EZR, HLA-G, ATG5, MTAP, GRIK2, ROS1

Column: 41467_2024_48053_MOESM5_ESM.xlsx-G402-402R_EagleC-gene_1
Genes (43): SOD2, CDKN2A, MTAP, CNR1, ESR1, SYT1, ME1, PLG, SHC3, IFNA2, HLA-G, GLIPR1, WTAP, GJA1, TBPL1, TRMT11, GRIK2, APP, IFNA1, FABP7, CD109, TNFAIP3, IFNA13, ENPP1, NAP1L1, TTK, MPC1, NR2E1, PRKN, ROS1, IFNB1, GOPC, MARCKS, EZR, SHPRH, CDKN2B, FHL5, ATG5, SLC22A3, EGFR, NT5E, FOXO3, SGK1

Column: 41467_2024_48053_MOESM5_ESM.xlsx-G412-412R_EagleC-gene
Genes (38): MARCKS, JUND, EGFR, EEF2K, IFNB1, DDR1, E2F5, TBPL1, CDKN2A, TRMT11, FOXO3, GRIK2, LPAR2, EXOSC3, GJA1, HEY1, MMP16, ENPP1, SGK1, BCL2L11, SUZ12, RMDN1, EMP3, ATG5, IFNA13, NR2E1, CDKN2B, MTAP, ROS1, IFNA1, RPS6, RPS6KB1, GOPC, GDF15, FABP7, ASIC1, SPHK2, IFNA2

Column: 41467_2024_48053_MOESM5_ESM.xlsx-G412-412R_EagleC-gene_1
Genes (42): ADAM9, JUND, GOPC, MARCKS, RMDN1, ASIC3, GDF15, EGFR, GJA1, TRMT11, LPAR2, ASIC1, NR2E1, CDK5, WWOX, RPS6, EXOSC3, HEY1, IFNA1, IFNA13, MMP16, ENPP1, ATG5, DDR1, IFNA2, IFNB1, EMP3, KCNH2, GRIK2, CDKN2A, MTAP, SUZ12, SPHK2, FOXO3, RPS6KB1, E2F5, SGK1, TBPL1, CDKN2B, FABP7, CXCR6, ROS1

Column: 41467_2024_48053_MOESM5_ESM.xlsx-G452C-P_EagleC-gene
Genes (14): FAS, IFNB1, EZR, APLN, PTEN, ELAVL2, IFNA13, IFNA2, MTAP, SMARCA1, CDKN2B, TENM1, CDKN2A, IFNA1

Column: 41467_2024_48053_MOESM5_ESM.xlsx-G452C-P_EagleC-gene_1
Genes (16): IFNA13, CDKN2B, IFNA1, IFNA2, STAG2, CDKN2A, IFNB1, TENM1, MTAP, FAS, PTEN, ELAVL2, SMARCA1, ASPM, EZR, APLN

Column: 41467_2024_48053_MOESM5_ESM.xlsx-G275-G275R_hicbreakfinder-gene
Genes (10): FCGR2B, PTEN, TSPAN31, ATP23, USP15, LRIG3, CYP27B1, AGAP2, SOX2, CDK4

Column: 41467_2024_48053_MOESM5_ESM.xlsx-G275-G275R_hicbreakfinder-gene_1
Genes (15): PTPN12, PTEN, TSPAN31, AIMP2, PMS2, GLI3, EIF3B, LRIG3, USP15, SOX2, AGAP2, FSCN1, CDK4, ATP23, CYP27B1

Column: 41467_2024_48053_MOESM5_ESM.xlsx-G402-402R_hicbreakfinder-gene
Genes (23): LDLR, JUNB, RFX1, CDKN2A, PRDX2, IFNA1, DNMT1, CDKN2B, SLC22A3, GRIK2, IFNB1, PTPRD, CASP8, POTEM, IFNA13, ME1, ZBTB7A, ADGRE5, IFNA2, KMT2B, MAP2K7, EGFR, MTAP

Column: 41467_2024_48053_MOESM5_ESM.xlsx-G402-402R_hicbreakfinder-gene_1
Genes (35): EGFR, MAPK8, RET, PAX5, PTF1A, CDKN2B, VSIG4, PTPRD, VEGFD, CDKN2A, JUNB, PRDX2, RFX1, IFNA2, POTEM, IFNB1, LDLR, MAP2K7, DNMT1, KLF8, ADGRE5, FOXP3, ARR3, MAGED4, STS, MTAP, KMT2B, ZBTB7A, CASP8, SLC22A3, ME1, MAGED4B, IFNA1, GRIK2, IFNA13

Column: 41467_2024_48053_MOESM5_ESM.xlsx-G412-412R_hicbreakfinder-gene
Genes (19): PTBP1, RAC1, UMOD, IFNA13, PMS2, FCGR2B, FSCN1, CDKN2A, FOXK1, CDKN2B, HNRNPA2B1, ACTB, AIMP2, TGFB2, IFNB1, IFNA1, FHL5, GRIK2, EIF3B

Column: 41467_2024_48053_MOESM5_ESM.xlsx-G412-412R_hicbreakfinder-gene_1
Genes (45): SMN1, DNMT1, AIMP2, MAP2K7, CCND1, RET, AEBP1, CDKN2B, PMS2, ACTB, PTF1A, EIF3B, FHL5, ADCYAP1R1, LDLR, EGFR, PTBP1, UMOD, JUNB, IFNA1, ALOX5, FSCN1, IFNA13, DNM2, FCGR2B, LIMK1, HSPB1, GLI3, FGL2, FOXK1, MSMB, ADGRE5, TGFB2, RFX1, MAPK8, IFNB1, HNRNPA2B1, CDKN2A, RAC1, SMN2, ZBTB7A, PPIA, GRIK2, PTPN12, ADARB2

Column: 41467_2024_48053_MOESM5_ESM.xlsx-G452C-G452P_hicbreakfinder-gene
Genes (17): APLN, IFNA2, FCGR2B, TENM1, MTAP, IFNA1, CDKN2B, CDKN2A, FAS, IFNB1, MAGED4B, SMARCA1, MAGED4, IFNA13, STAG2, ELAVL2, PTEN

Column: 41467_2024_48053_MOESM5_ESM.xlsx-G452C-G452P_hicbreakfinder-gene_1
Genes (18): IFNA13, FAS, FCGR2B, IFNB1, CDKN2A, MAGED4B, PTEN, ELAVL2, STAG2, CDKN2B, MTAP, MAGED4, PAX5, IFNA2, APLN, SMARCA1, TENM1, IFNA1

Column: 41467_2024_48053_MOESM7_ESM.xlsx-MainFig2h-geneSymbol
Genes (96): DCTN2, MAMLD1, MBD6, EEF1AKMT3, RHEBL1, CEP43, ARHGEF25, STAG2, THAP2, PRPH, APP, PHKG1, ZNF417, DTX3, TSFM, ONECUT1, MTMR1, CIPC, TMEM237, SELENOP, DOLPP1, TROAP, GALNT10, GSTZ1, TBC1D15, CCDC18, NR2F1, B4GALNT1, TMED5, PIP4K2C, SNTG1, ZNF814, MTF2, ZC3HC1, FGF9, AGAP2, CYP27B1, ARHGAP9, SPATS2L, ZSCAN1, FAABTP, AVIL, PHYHD1, RALYL, INHBC, BCAR3, MYC, ELAVL2, LGR5, DOLK, POMT2, CDK4, ABI2, SPIN1, ZDHHC22, KCNH3, TRAK2, RAPH1, CKS2, SLTM, HLA-F, ZNF568, DNAJC22, CYP20A1, SRSF4, UTP3, SEC61G, PTPRR, KLHDC10, NUDT12, ZNF587B, NUP188, OS9, GLI1, OXCT1, SRSF5, DDIT3, CRYM, C1QL4, ZNF829, CTDSP2, ATP23, TSPAN31, SHC3, ZFC3H1, KMT2D, LDAF1, TOX, ZNF552, R3HDM2, KIF5A, CCNB2, METTL1, CCDC152, RAB21, TBC1D7

Column: 41467_2024_48053_MOESM7_ESM.xlsx-SupplFig2c-Unnamed_1
Genes (748): AHSA1, CNTNAP2, TNXB, DUS2, EDARADD, CNOT10, RBBP9, CASTOR2, ABCC1, FKBP6, RERG, NALF1, CTIF, RHEB, KLHL27, WDR27, RLF, SLC44A5, PRR19, ORC4, EXOC7, GRIK5, ZNF154, RBL2, PPP5C, FICD, STAG2, CEP83, QTMAN, RB1, MAMDC4, GTF2F2, MYO1D, KIF5C, FGF12, HDAC9, CRTC1, ZNF117, RWDD4, MYOM3, ATRNL1, DCUN1D5, SCMH1, PLXNC1, ROBO4, FTO, SOX5, SETD5, D2HGDH, SRR, MNT, NFIC, SCAMP5, TAPBPL, PAPPA, MSH3, NFYC, PPP2R1A, LOXL1, NDOR1, C12orf60, GIGYF2, DNAI4, HK1, TLR2, PDE4B, XPNPEP1, ILRUN, EHD1, DNPEP, LDLR, PPA1, UBR4, ALK, RFX7, NLGN2, TENM1, ARHGAP24, HJV, CEP164, ZNF143, KLHL3, ASIC4, HERC5, CAPN3, ACACA, USP48, NUP214, SAP30BP, TAL1, TRAPPC11, BIRC6, HEATR1, TMED9, PICALM, UNC5CL, DOK6, HIP1R, RTEL1, LARP4, TPPP, SF3A2, DDX18, PDE10A, RNLS, RNF220, RBFOX2, ALDH8A1, COL4A1, TMEM200B, LONP2, ITFG1, ZBTB43, SYT17, ATP2B4, PDE4D, OPCML, H2AC17, SLC4A4, FASN, SLC25A21, PPP1R21, TXLNA, AVEN, IRF2, RIC1, ZNF623, MMUT, ACOT11, XPNPEP2, ROBO3, SGSM2, AQP5, IL22RA1, SET, ACSL4, RDH16, LSM5, CLBA1, RUNX1, LGALS8, MSR1, TREX2, GMIP, OARD1, CSMD3, GMNC, AGBL4, ANO2, PPIE, NBEAL1, PERP, PIK3R5, LRRFIP1, RSPH14, CACNA2D4, UGGT2, CES1, THOC3, MIA2, PDE1C, BCAP31, DYNC2H1, SLC7A8, PIAS2, IL4R, CHPF, SESN2, CES3, ITGB7, MVP, VAC14, EBF1, THRAP3, IGFBPL1, ARRDC3, LRRC20, ETV4, DUSP18, PHACTR4, NFAT5, SLC35E2B, EXOSC7, PDE7B, STK40, GRIP1, DCTPP1, AK2, H3C1, GPR3, TOX2, VMO1, PYURF, TMEM132B, WRAP53, FCHSD2, SLC6A2, ENOX1, ATG101, MB21D2, GEMIN8, TAGAP, MAST2, CALN1, SBF2, ST3GAL6, CCDC25, CDKN2C, LPCAT1, AFF3, TMEM220, SMOC2, PTPN13, HGS, SLC9A5, OTUD3, HYDIN, SDK1, POFUT2, GNB5, ZBTB4, RECQL5, PRSS16, ASRGL1, SPPL3, NRXN3, TMCO4, CYP19A1, MICAL2, PDZRN4, ESRRG, HECW2, DYNC1LI2, ERBB2, H3C10, ATP2A1, SORL1, ADCY2, ATP1B2, CFAP46, FOCAD, RETREG3, JUN, RAPH1, FYRD1, SPSB1, FURIN, GCLC, SATB1, OLFM2, NLRP1, CARD8, POC1B, SCARA5, RETSAT, COL19A1, TIMM23B, DCBLD2, CFAP36, NTM, PLPP3, NFASC, KPNA6, SLC4A8, GPS1, ZNF551, GCC2, ING5, GPALPP1, MTMR1, RSRP1, TLK2, SPTLC2, GLE1, ITGA2B, MGAM, CAMK2N1, RIN3, SFXN4, ECE1, PKP1, TBX5, STAT5B, LINGO2, EMC1, MAP7D1, RPP30, CELF5, NRXN1, UPF3A, C3, IFFO2, ZNF341, GAL3ST2, DCLK1, PLCH1, STX5, SERTAD2, EPB41, ACTR3C, NEDD1, TBC1D5, TLE4, C16orf96, OTOGL, TRIP13, KLHL21, DNAH10, SDC3, DHX8, CAPZB, SARS2, AGPAT2, PTGDS, CKS2, FAM120B, LRIG1, NCOA3, SWAP70, DSTYK, PLEKHG4, PKNOX2, LPIN1, OSBPL8, TSPAN14, LGMN, TOX, RHD, ZNF740, ANXA4, EML4, ZDHHC22, LRRC49, WDTC1, COMTD1, FIP1L1, ICMT, STOX2, KLLN, NPIPB13, CAMTA2, TRPM4, PDPR, CRYL1, NFATC4, KIAA1671, MICAL3, MICB, FHAD1, LGR6, CD7, PDCD5, NADK, KIAA0513, ZNF407, ATP13A4, ECI2, TTC28, PPT1, NDFIP2, DIS3L2, ZNF107, MRPL12, FARP2, GFAP, QKI, CYFIP1, TRERF1, FASTKD1, ADRB1, DCC, ADGRE2, CCZ1B, MYO5C, SLCO5A1, HAUS4, THBS4, RFNG, SMG6, PTPRQ, MYO3B, TROAP, BATF2, VPS13D, MIEN1, SHBG, SPC24, CCZ1, VDAC2, ZBTB46, ANAPC5, EIF4G3, SH3BGRL2, MYH7B, BLCAP, PLEKHM2, SETD2, NBPF3, SLC9A3, JUP, TPRN, GPATCH2, NTF3, NEK10, INTS9, TRIM8, PPM1H, MAPK4, TYW5, RPS17, PUDP, EXOC4, RCAN2, ERCC6, SMNDC1, CHD9, CAPN2, SPEF2, EYS, ADARB1, DMRTA1, MYBBP1A, METTL16, MPP2, CAB39L, GPC6, PRKAG2, ANKS1B, CCDC30, ACTA2, HS3ST4, OTUD7A, IL1RAP, KDM2B, ADIPOR2, MACROD2, HDIP1, CALML6, ME1, KIRREL3, ARHGDIB, MYO9B, CHD3, PCSK5, PATJ, HIVEP1, UBE2J2, ZBTB48, USP32, FYCO1, IFNLR1, OGFOD1, DEDD2, DST, LARP6, TRAPPC6B, PARG, LCNL1, SIRPB1, ZSWIM5, ELAVL2, ERC1, ENTREP2, UBE3B, TNS1, PLXNA4, FAM81A, CLEC18B, SMARCA4, ST3GAL4, TMEM158, COL4A4, PRRT2, PAXBP1, ATP8A2, SRGAP2, ELAC2, OSBPL10, LMO7, CACNA1A, C2, NINL, MTRR, SAMD8, FOXJ3, TNFRSF6B, MAP4K1, CHD5, KATNIP, DDX24, WWP2, KIF13B, ATF2, CACNB4, PHKB, BID, KIF6, EP400, GNRH1, ECD, STK39, VPS37D, UBE3D, ACO1, PLK3, MDN1, KALRN, SLC26A11, RPGRIP1L, HIVEP3, TMEM181, ADAMTSL1, CHID1, SCAP, CCER2, SND1, MAP7, CHD4, LSAMP, EPHB2, HAUS7, GPR157, NSUN5, TNRC6A, EDF1, BTBD9, CDYL, SYT2, TMPRSS9, RPAIN, EHMT2, VIPAS39, IFI27L1, CPAMD8, PLPP4, NID1, GRID2, ATAD1, MED18, CLEC3B, EOLA2, GALNT4, SNX9, ELF4, TEX14, ZNF507, CPEB4, SNAPC4, RNF207, ZDHHC20, EGFL7, SCAPER, SMC6, UBQLN4, DNAH7, MFN2, ODF2, UXS1, C17orf100, MTAP, OPRD1, FBXL20, DDX42, CZIB, CITED4, SORBS2, DOT1L, KDM4C, IL1RAPL2, ASPM, GLDN, SH3GL2, KNL1, NFIB, CCDC93, TJP1, ZNF57, VCL, SLC16A13, FAF1, TTC7B, CEP112, GABRB3, FYN, PTEN, MFSD12, APPBP2, SLC1A7, PCDH17, ZNF385D, RBM6, ENTR1, EGLN3, ZBTB12, FOXN2, C3AR1, KIF1B, ADAMTS16, PRIM2, NLK, KIAA1217, BAZ1A, VPS37B, RBMS3, CSMD2, PSME1, ABLIM1, GPR108, ITGB5, SATB2, NQO2, PCNT, IL20RB, TBC1D30, WDR26, ZSWIM6, TP53BP1, URB1, HTT, TIMM23, SULF1, TMEM63C, THOC1, CEP72, STAMBPL1, NIPBL, ZNF211, CDKN2A, GSE1, PLA2G6, CD2BP2, COL11A1, CLIC5, LRRIQ1, DAB1, RERE, NEFH, TNFRSF8, ACER3, PIP5K1C, JPH2, SIAE, AP1B1, CFH, OMA1, CRLF3, DRAXIN, KDM8, ARID1B, NPHP4, AP4E1, GLIS3, FBRSL1, DEPDC1B, MMADHC, UTP14A, EDNRB, CD36, RNF227, CPOX, CNTN1, HSPBP1, CCDC28B, HELZ, TMEM184B, CPEB1, SSBP3, PCGF5, PSME2, PHAF1, DSTN, COL5A3, ALS2, VAT1L, DHRSX, JAM3, MGMT, CNTLN, DYNLT2, POM121, PRR7, RPH3AL, AQR, GDAP1, ACTR3B, KIF2C, ACVR2A, CPT2, MLXIP, ANKFY1, CAPN8, FRG1, EMC9, SMKR1, LLGL2, AGAP6, IL21R, TLK1, TNPO3, ZNF506, SRGAP3, COG3, RNPEPL1, KAZN, CAPS2, DYRK2, ATP13A5, BEAN1, BBS2, TRANK1, PLEKHJ1, USP24, SMOC1, ABI2, PM20D2, CCDC32, BCL2L13, TRPM7, PIK3C2G, KRABD5, MATN1, SPOCK2, NBEA, NETO2, ABCG2, GLTPD2, AKTIP, ADAM10, TXNDC17, MSRB3, SPDYE16, HMBOX1, MRTO4, TP53, TACR2, TMEM145, RNF175, GNA14, NPIPB3, AFTPH, FLI1, FBN1, TERF2, GPT2, PPM1E, SLC5A2, POLR3F, RPS6KA2

Column: 41467_2024_48053_MOESM7_ESM.xlsx-SupplFig2c-Unnamed_7
Genes (837): RBM6, RALYL, SEC63, LPCAT1, GPR137B, HCRTR2, UBQLN4, TRAPPC6B, GLIS3, PHACTR4, ING5, ZKSCAN1, HS3ST4, NFASC, TYW5, TOX, NIPSNAP2, CES3, LRRIQ1, MED18, RPL28, WRAP53, PPM1H, ELOVL1, JPH2, GPT2, MGMT, ATP8A2, GON4L, ZNF507, RALGAPA2, FBN1, NEDD1, HES7, USP24, LARP4, TRANK1, CCDC28B, PLXNB2, IRF2, UGP2, CRLF3, TNFRSF8, OPA1, FGF14, SRSF2, COL4A1, TNRC6A, CNOT10, ZCWPW2, TTK, CDH18, PLCH1, DCUN1D5, ZBTB7C, JUP, PRKAG2, SLC16A13, WBP1L, FAM13A, CWF19L2, CLIP1, MTOR, TERF2, GLE1, LIPA, GPR157, SF3A2, DNAH11, OGFOD1, TRIQK, METTL23, ETV4, NINL, RGS12, RBMS3, IFFO2, TREX2, FHAD1, CHCHD3, FTSJ3, TP53, RUSF1, CEP112, NPIPB13, LRIG1, KAT6B, NLRP1, DHX8, BICD1, BCAT1, CBFA2T2, COG3, PSMC2, CFAP46, TROAP, STOX2, STX5, TBC1D5, ERCC6L2, PTN, UBA52, KCTD9, MAP1A, PPIE, UXS1, RBFOX2, ZBTB43, NFYC, RAI1, ZEB2, PPP1R13B, RBL2, GZF1, KIF2A, SHBG, TMEM145, CCDC50, COL19A1, CBL, LRRIQ3, TOM1, GAL3ST2, NAPB, FZR1, RECQL5, TYRO3, TYW1, C2orf42, CLCN6, ACACA, RAB8B, PPP2R1A, CDK3, EHMT1, ZNF740, BIRC6, SRSF4, IFNLR1, LDLR, DOCK4, FOXJ2, ENOX1, STAMBPL1, ST6GALNAC5, WEE1, KLHL27, CASZ1, SHC3, UBR4, ITGB7, THRAP3, TNRC18, NEK10, KATNIP, CD36, FYN, DDX42, ATP1A3, MB21D2, NAGLU, GCC2, SRSF1, GABRB3, ZNF143, COPE, RAE1, ZNF568, PUDP, CTNNA3, OSBPL3, C17orf58, PDE7B, ZBTB12, PLEKHJ1, TARBP1, PKNOX2, SORL1, SLC25A26, OS9, AVIL, ANO8, DOCK9, ZFP90, ANAPC5, PTEN, TIMM23, PI4KA, CKS2, FICD, ECD, SCFD2, MAP4K1, NT5C3A, MAB21L3, ANO2, NUDT19, PLPP7, TRIP13, PLCL1, USP32, RNF216, INTU, FBLN5, SMOC2, RSL24D1, CCDC25, SNX21, CLIP2, APPBP2, SULF2, CSMD2, PM20D2, MAPK4, ALS2, FAM222B, XPO5, NAALAD2, AZI2, ZNF57, CRLF1, TSPAN18, TBC1D15, TXLNA, LOXL1, NLGN1, GLDN, AP3B1, CIROZ, NF1, LIPC, MTRR, LONP2, SEMA5A, CCNH, OSBPL10, CAMSAP3, ANXA4, KDM4C, HEATR1, MTERF1, UNC5CL, BCL2L13, TLE4, WIPI1, FASN, HDAC9, PCNT, SPAG9, KNL1, STK40, ADRB1, TP53BP1, SRRM1, FARP2, SNX9, NOS1, EGFL7, PPARD, GRIP1, PTPRD, PDXDC1, PPA1, STAT5B, CCDC30, CALN1, DMRTA1, SETD5, CAND1, PLOD1, GNA11, WDR44, NIPBL, TNS1, UBE2S, MIA2, SPPL3, SMARCA4, DSTN, AHSA1, HIVEP3, ABCB9, RNF227, ANKRD7, WRN, DLX3, WDR82, DGKB, FBXL20, CERS1, ABCC1, SART3, HAUS7, FAM187A, NFATC4, ZDHHC20, HOXA10, RBL1, TMEM87A, IRAK2, MPP4, CD2AP, TRAPPC11, GPBP1L1, PIK3C2G, EDARADD, IFI27L1, ROCK1, TTC28, ATF2, SERTAD2, CD2BP2, VKORC1L1, NALF1, ZNF385D, ZBTB48, DUSP18, GDF1, CITED4, ARHGEF39, DBN1, RNF175, ELAVL2, FBXO16, PHF12, EHMT2, DYNC2H1, CPAMD8, EML4, CLBA1, SMC6, ANKS1B, ARRDC1, GNA14, SLC9A2, LIX1L, RBBP8, C1RL, LRRC20, IL4R, FIP1L1, DNAI1, TULP4, CNTNAP2, KIAA1671, TEAD4, CDK12, CTDSP2, ICMT, EBF1, ZBTB39, SLC16A11, NBEAL1, DIP2A, TMEM117, SLC36A4, DENND6B, TRERF1, NDUFA12, R3HDM2, TMC7, GPALPP1, SMAD2, ZBTB46, STARD7, MGAM, EGFR, SARS2, NUP93, CHID1, SLC4A4, DDX24, SRGAP3, AFG1L, DEDD2, HMGXB4, ASRGL1, PLXNA4, CAPN8, ZSCAN18, KPNA6, FNBP1, AP4E1, TSPAN14, DNAH10, LRP1B, MAST2, UNC13B, GNB5, MPP7, NFAT5, GOLGA8H, NCOA3, CTIF, NPHP4, GPS1, SPTLC2, UBE3A, KCNAB2, AKTIP, UGGT2, EXOSC10, ING4, NUDCD3, ALG10, APTX, ABHD11, NDFIP2, RHEB, ENTREP2, ATP13A4, LIMA1, SESN2, CDK13, TLR2, CTNNA2, FLRT2, KIF5A, MIPEP, SKAP2, PRIM2, B3GNT2, ZMYND8, AP1B1, MIEN1, USP48, TWF1, NEDD4L, WWP2, PACRG, FTO, DST, TP53I11, MATN1, CCDC88A, THSD7A, MSRB3, ILRUN, CAMTA2, MFN2, RBBP9, C2, GHRHR, MTAP, GABPB1, BIK, NPIPB3, AGBL4, FCHSD2, RPS6KA2, MYH9, ZNF532, ABLIM1, FOCAD, KAZN, DYNC1LI2, SETD2, ANKFY1, MMUT, MREG, TMCO4, EIF4G3, BCAP31, AHDC1, SYT2, PUM2, NFIC, RNF150, CCM2, KIF6, PATJ, FOXN2, ZNF107, DUS1L, ACO1, SPSB1, MECR, EEF1AKMT3, CAPZB, VPS37B, ZNF543, EDF1, NRXN1, TRPC4AP, SOX5, EYS, TCF3, STIM2, SLC25A21, SNTG1, KIF2C, SLC44A5, SNRPB2, ZNF341, CAB39L, MAP7, KLHDC10, ROR2, TJP1, SPAG16, METTL2B, ZBTB4, IFT74, PAXBP1, SKIL, TMED9, NRXN3, SHB, MYL11, DCC, MED30, EHD1, BLCAP, TRPM4, D2HGDH, SPEF2, FGD4, FAM81A, TTC38, HOXA9, CD7, HELZ, HUS1, CYP19A1, PERP, LACTB, PPP1R21, ACOT7, EMC1, FURIN, MYO5A, GDE1, FOXJ3, SPAG7, ITCH, METTL1, CHRNB1, SLC2A13, KCNMA1, SEMA3F, SLAIN1, AHI1, BID, FAM229B, TEN1, SORBS2, OPRD1, KLHL3, RNPEP, LGR6, CDYL, MOB3B, AQR, ADNP, IL4I1, FGF12, ALK, SLC35E4, NOL11, SBDS, RLF, DHRSX, FBXO33, PLA2G6, SAP30BP, ZNF595, ZFR2, GABRA5, DYNLT2, ATRNL1, AGPAT2, NLK, FKBP9, OTUD7A, PLEKHA6, RIN3, SLC12A1, SDK1, ARPC2, GTF2F2, PLXNC1, CELF5, LARP6, NFIB, RALY, FXR1, CPEB1, ZSWIM6, PKP1, FGGY, SMG1, PAPOLG, MRTO4, ARHGAP9, ALOXE3, SLC4A8, VPS13D, EMC3, TBC1D17, FKBP6, ZNF736, KLLN, ABCC4, KXD1, POLR1C, CHD9, CDKN2A, PTPRQ, NEBL, RSPH14, MSR1, MVB12A, LINGO2, WDR26, DNAJC22, ZNF407, JMJD6, SCNN1D, GSK3B, LSAMP, OMA1, TSPAN32, ERMARD, ARID1B, NDC80, CYB5B, SRBD1, TBX5, SND1, RAB27A, C1orf174, SATB2, ODF2, CTNND2, ALDH8A1, FAF1, GRID2, TMEM63C, EGLN3, QTMAN, SCARA5, MACROD2, TLK2, SEC61G, ACSL4, TMEM132B, RETREG3, MICU2, MDN1, PGAP1, PRKN, TECR, RNPC3, FLI1, ATP6V0D1, TTC7B, SFXN4, TSPAN8, SH3GL2, SLC1A7, NEFH, SLC9A3, SHLD1, CYFIP1, ADAM8, ARL13B, MYOM3, DISP3, GNAZ, CSMD3, MNT, RWDD4, ELAC2, KCMF1, SNAP23, THOC1, GRAMD1A, BAZ1A, TTC34, SCAP, TAL1, OLFM2, UTP6, AFF3, MYO1D, SSBP3, ERBB2, LMO7, DPY19L3, PDK2, LCN12, PIP5K1C, NCOA1, SECISBP2, KIF1B, TANC2, RPAIN, SCAMP1, CARD8, PIK3R5, CFAP36, STAG2, MPP2, TXNDC17, LIN54, BST2, ECI2, ATP13A5, PGD, VMO1, WDR27, FHIT, CCND1, ITGA2, SRGAP1, PTPRR, GLTPD2, GFAP, MTFMT, MAP7D1, MTMR4, MEX3C, LRIG3, CCDC32, PHKB, RYR3, TENM1, ZNF211, ECE1, LGR5, PPP1R12B, IGFBPL1, ITFG1, ATAD1, GMIP, ZSWIM5, KLHL21, BMAL2, EPHB2, ZDHHC22, TAOK1, FBXO10, NETO2, DNAAF19, ADCY2, TLK1, VIPAS39, TRPV1, ADAM10, COL11A1, SNAP29, NUP214, ANK2, GPM6B, SCAPER, EIF2S2, DMAC1, HIBADH, VOPP1, ACER3, KCNAB3, CNTLN, SLC16A7, ADGRL1, ITPR1, ADAMTSL1, C3AR1, KCNG1, ARHGDIB, DYM, EVPL, TMEM184B, MED1, OSTM1, NID1, TNXB, EXOC4, PICALM, ZNF362, CEP43, RERE, XPNPEP2, ZNF506, GTPBP3, KMT2D, DOC2B, C12orf60, DEAF1, ARHGAP42, BTBD9, UBE3B, LRRC49, ERCC6, ATP1B2, VCL, CHORDC1, ARMH1, TMEM106B, TBC1D10B, PLK3, NFIA, GRIK5, NCOA5, MCM8, RERG, HJV, CDSN, COL5A3, ZNF117, PSORS1C1, RPH3AL, ASTN2, RNF145, TC2N, SWAP70, TOGARAM2, TSHZ3, AVEN, AFTPH, GRB10, KIAA1217, SCMH1, ABHD3, SLC26A11, RNPEPL1, TRAM2, RPGRIP1L, ZNF623, CAPN3, RCAN2, CYSRT1, CRYL1, TRPM7, URB1, PIK3R3, OARD1, HIVEP1
